Paper: PMC6066442
Gene lists read by software from the paper's tables and supplementary files (Rummagene). Names were converted to human gene symbols, whatever the organism studied; row order is not kept.

Column: v1.xml-Table_1-Linked_Longevity_Genes
Genes (15): AP5Z1 BMP4 BMP5 CHRNA3 CHRNA5 EBF1 FOXO3 IL6 KLF6 LPA PRKN SMAD7 TMTC2 TOP2B USP42
